Paper: PMC3759125
Source: Rummagene, which extracts columns of genes from supplementary tables. Genes are given as human symbols even where the study used another organism, and not in the table's order.

Column: oncsis201326x14.pdf-0-Gene_Symbol_common_alias
Caption: Click here for additional data file
Genes (43): SAMD9, IFI27, TRIM21, CCL5, IFI44, SAMD9L, IFITM1, NMI, PNPT1, OASL, OAS1, IRF9, HERC6, SAMHD1, GBP1, GBP2, DDX60L, PLSCR1, IFIT5, TRIM22, IFIT2, DDX60, STAT1, IFIT3, IRF1, IRF7, MX1, XAF1, OAS3, USP18, IFIH1, BNIP3, OAS2, TLR3, HERC5, IFI16, CXCL12, SP100, SP110, IFI35, IFI44L, CXCL10, IFIT1

Column: oncsis201326x13.pdf-0-Gene_Symbol
Caption: Click here for additional data file
Genes (68): BMPR1B, FANCI, CD44, SGO1, PTTG1, NUSAP1, DSCC1, MCM7, CDC45, PARD3, CDCA8, TICRR, E2F7, SPAG5, FANCD2, CCNA2, FOXM1, NDC80, BRCA1, CHEK2, BUB1, MAP3K20, ERCC6L, SEPTIN10, NCAPG, BLM, CDC25B, DLGAP5, GMNN, TTK, BRCA2, PTP4A1, NUF2, SYCE2, KIF2C, SKA1, CCNE2, HJURP, GTSE1, AURKA, NEK2, SPC24, MAD2L1, CDC6, CDKN3, AURKB, NCAPH, IRS1, CDK1, CCNB2, HASPIN, MKI67, CDCA5, ID3, H2AX, PYHIN1, ARHGDIB, UBE2C, DST, CDKN2B, DDIAS, ASNS, BIRC5, E2F1, KIFC1, CDK14, CCNB1, CDC20
